Paper: PMC12126232
Source: Rummagene, which extracts columns of genes from supplementary tables. Genes are given as human symbols even where the study used another organism, and not in the table's order.

Column: jci-135-187490-s272.xlsx-Supplemental_Table_3-Supplemental_Table_3_Interactome_of_PROX1_and_HDAC2_in_LASCPC-01_cells_by_Mass_Spec
Genes (57): TCF12 RCOR1 CTBP2 PROX1 RPA3 UPF1 LIG3 UBN2 HDAC2 MTA1 MTCL1 ZFHX3 TFCP2L1 TCF4 LEMD2 SLC25A1 ZFHX4 HOXC12 MTA3 CUX1 LEMD3 RREB1 POU2AF2 ZMYM4 MON2 MBD3 ASF1A HERC2 NFATC1 KCNJ11 SUN2 EPPK1 UBP1 GATAD2A CHD4 NBN CABIN1 VRK3 CHD3 HIRA CASZ1 TFCP2 DPM1 GATAD2B LZTS1 HOXC10 RUNX1 HMBOX1 TFAM IKZF5 HDAC1 RPA1 MRE11 TBX3 SATB2 MTA2 UBN1

Column: jci-135-187490-s272.xlsx-Supplemental_Table_3-Unnamed_1
Genes (163): HDIP1 ZNF608 TFCP2 MYT1 SDHB CDK2AP1 HDAC2 EHMT1 PRKRA FOXK2 ING1 L3MBTL2 RB1 PRMT5 BAHCC1 INSM1 SINHCAF ZMYM2 MTA1 RCOR1 NAV1 CASZ1 DHX30 KPNA4 GSE1 LRRC47 BRMS1L C1orf116 ADNP LEMD2 ZMYND8 ZNF44 PHF21A PWWP2B RPF2 ZNF800 OVOL3 KPNA3 SPATS2L HDAC1 BBX GNL3 CTBP2 DDX18 GTPBP4 DHX36 USP9X ZNF516 SMARCC1 SAP30L RUNX1 PPP2R2A PURA MIER2 MTA3 ARID4B ZFPM1 CAPZA2 HMG20A MRPL11 SLC25A1 MARK2 ZNF592 RFC2 SIN3B MRE11 DLL3 RUVBL2 LZTS1 TRERF1 KPNA1 ZNF296 CDYL MIER3 GTF3C5 RREB1 GATAD2A MAP2K3 KIF2A MIER1 SFMBT1 MBD2 CKAP5 RCOR3 RCOR2 SUDS3 RBM28 DNTTIP1 KPNA2 ZNF24 LPGAT1 EHMT2 USP7 ZNF609 CBX3 GTF3C2 ZBTB7B ZMYM3 STAU1 SIN3A LIG3 WIZ GFI1B BRMS1 POLR1G RERE AKAP8L WDR5 GTPBP1 SAP130 DGKZ SNAI1 ARID5B GATAD2B ZNF217 MYEF2 INTS14 RPA1 ST18 ARID4A PHF12 ZMYM4 PROX1 CHD3 SAP30 WDR18 PYM1 ASCC3 ARMCX3 MTPAP CNOT3 LANCL3 NOP56 SNW1 GTF3C1 SGPL1 CHD4 MBD3 ZNF827 POP1 ITPR2 MGA KDM1A NOP2 TNRC18 CNOT1 SMCHD1 RRP1B GATAD1 PHF6 FOXK1 KDM5A MTA2 TSHZ1 SLC25A22 CBX1 BCL11A HMG20B RBM34 EMSY MIDEAS INTS10 DECR1

Column: jci-135-187490-s272.xlsx-Supplemental_Table_6-Supplemental_Table_6_Taqman_assays
Genes (6): PROX1 ACTB CHGA SYP INSM1 AR

Column: jci-135-187490-s273.xlsx-Fig_1A-Gene
Genes (331): ABCA7 CASP1 ZC3H12D SCN3A DGKA CD22 DGKG RNF183 ITPRIP DTHD1 UGT8 MS4A1 GPR174 GCSAM SLFN13 BLK TTC34 CYTIP GZMB CTSW ABCB4 ARHGAP9 IRF4 VAMP8 MPIG6B LMO4 IDO1 CYBA MICB CLNK MSC FSTL5 ZAP70 CD8B SLAMF1 THEMIS KLHL14 SLC2A6 MAML2 PCDH15 PITPNC1 GAPT GZMK SIPA1 GPSM3 IL16 LAT PPP1R16B KLHL5 DGLUCY FPR1 TNFRSF13C APOL3 IER5 GBP5 APOBEC3C EPM2A SIRPB2 CLEC2D ELF4 ANO9 KYNU IL2RG PARP15 EGR3 GIMAP5 VNN2 TNFAIP3 UCP2 ARL11 ITGAL SERPINB9 FGD2 POU2AF1 PSTPIP1 SEMA7A YPEL3 NAV2 SYT11 BMAL2 CD274 DAPP1 ALDH3A1 GZMH SHKBP1 APOBEC3D OR2I1 TNFAIP2 PRKCB SYK CCDC88A DMRTA1 IKZF3 TNFSF11 FCRL3 SYNE2 HBB CLEC17A CD3D TLR4 CEMIP GRAPL NKG7 SLFN12 TP63 PLA2G4A TCN2 C6orf141 SLC9A4 KLRC4-KLRK1 PAX5 TCIRG1 SLCO2B1 RGPD1 HACD1 ETV5 ZNF831 ADCY7 CIITA ROBO3 CNTN1 NOD2 NCF4 LILRB1 CCDC141 TENT5C HAPLN3 HMOX1 LY9 PTPRO MTSS1 TRIM22 FMNL1 PTHLH TIMD4 POF1B SLAMF6 GPAT2 CXCL13 HOXA1 RIPOR2 ARL4C PKD1L3 CDCA7L EVL AQP9 CERKL FCMR PLEK CRIP1 HCST CA13 PSTPIP2 C11orf21 UPP1 FRY CNTRL LILRA1 RELT HLA-F CACNA1E SEMA4D FCRLA CD27 PROX1 CD200R1 SOCS1 MOXD1 TMEM176B ARRDC2 RUBCNL SHISAL2A HLA-DRB1 RGS18 VPREB3 PTPN6 WDR49 CXCR3 CAVIN2 TCF4 WAS ESR2 CD83 NEDD9 NELL2 STARD4 TNFRSF14 ACSL5 STARD9 PTPRC ITGB8 MMP12 CXCL12 PIK3CD IKZF1 CD40 SGPP2 IL21R IGFLR1 UBD CD72 ADGRE5 U2AF1L4 PRF1 SYNE3 PRTFDC1 TMEM108 DHRS9 TMEM176A ALDH1A1 CD247 RASGRF1 S100A8 IFI27 GAB3 HOXA7 KLRK1 HVCN1 CD52 TNFRSF13B TYMP GIMAP1 CHL1 TOX TLR10 ITK LAX1 BTLA GPR158 CARD11 GFI1 CD96 ISG20 TCF7L1 H1-3 CORO1A PTPRCAP ATG16L2 GPCPD1 ADORA2A ST3GAL5 TMEM163 BACH2 APOBEC3B PRSS12 HLA-DOB MVP CELF2 CD79B ADA KMO TIFAB VSIR CBFA2T3 CD37 RHOH KCNH8 CRIPTO IFNG SIT1 JAK3 ENPP6 PLEKHA2 LIMD2 TMC8 XCR1 CD5L PLEKHG1 PYHIN1 BCL11A SP140 JAML CD3E CP CD48 ID2 SPIB PARVG P2RY10 S100A6 IRAG2 PKIG DEF6 PPBP DOCK11 ZNF594 CD1C CR1 ARSJ TMEM156 ST6GAL1 CTAGE6 PAQR8 ZFP36L1 PLCG2 SERPINB1 MEI1 STAB1 MCM5 CCL5 KLRD1 RBM38 SLC38A1 TNFSF8 CCR7 HK3 POU2F2 ZNF804A PTPRE MEIS2 HBA1 SNX20 BTN2A2 ATP2A3 PTGDS WDFY4 TLR9 FCGR2B ADAM8 CD79A IRF8 LAT2 IL24 AKNA FRMD3 IL7R ARHGAP4 MAP4K1 PIM2 PYGL PDE6G
